Paper: PMC7701103
Source: Rummagene, which extracts columns of genes from supplementary tables. Genes are given as human symbols even where the study used another organism, and not in the table's order.

Column: fmicb-11-568629.nxml--Unnamed_0
Caption: a significant difference in DOC concentrations between the streams (Wilcoxon signed-rank test, N = **2**)  Wilcoxon signed-rank tests between the agriculture and forest stream incubations tested separately for their initial and final DOC concentrations and DOM indices (n = 24)DOCSRβ:αFIHIXSUVA254C1C2C3C4C5C6C7
Genes (7): C2 C3 C4A C5 C6 C7 CFI
